Paper: PMC4674380
Gene lists read by software from the paper's tables and supplementary files (Rummagene). Names were converted to human gene symbols, whatever the organism studied; row order is not kept.

Column: v1.xml-Table_1-Isoforms; v1.xml-Table_2-Isoforms
Genes (7): CYP1A2, CYP2A6, CYP2C8, CYP2C9, CYP2D6, CYP2E1, CYP3A4
